Paper: PMC13710146 (part 3 of 4)
Gene lists read by software from the paper's tables and supplementary files (Rummagene). Names were converted to human gene symbols, whatever the organism studied; row order is not kept.

Column: mmc14.xlsx-TNF_antiTNF-Gene
Genes (2326): S100A9, VAV3, RILPL2, LRBA, MARCKS, CEP295, TPRG1, AMD1, SPRED1, MAZ, SUSD6, APBA2, DCUN1D3, TNRC6C, RRP12, EIF2A, TCERG1, PDIA6, PALM2AKAP2, ST14, NFE2L2, TUBGCP5, MAP4K4, HPCAL1, SIPA1L2, CARD19, SLC16A6, KSR1, ADA2, LCK, SLC39A8, BCL11B, PHACTR2, CACNA1C, ATP5F1E, MICAL2, EIF4B, CLIP1, PLP2, WDR46, ASAP2, HNRNPU, ATXN7L3, SVIL, PAXBP1, JAZF1, DDX39B, SLC38A6, MET, RRP1, IFI30, MOB1A, MYOF, ATP6AP1, PHTF2, LY86, TBL1XR1, ACVR2A, CWC25, DENND1A, DMTF1, DMXL1, RABL6, HMGB2, ATP6V0A2, REV3L, RDX, PER1, MSI2, NR4A2, HLA-E, TMEM138, GPHN, EPB41, BTG3, PACSIN2, RPL10A, ATIC, HYCC1, VOPP1, MLLT3, TTLL5, PRR14L, TRAPPC12, DAB2, PPP4R3B, SLC11A2, SOCS3, ALG8, TRAF1, BCL2A1, PCNX2, HNRNPA2B1, CAAP1, LPCAT2, PRKAR2A, ZZEF1, ARRDC3, ANXA11, NDUFV3, CTSH, EIF3E, CAMKK1, ZNF431, ATP13A3, CCR5, SPG7, UTP14A, PI4KB, IL17RA, TBC1D4, TPP2, TACC1, DYRK1A, ASCC2, SGPL1, LINGO1, LGMN, TGM2, RBPJ, IL6ST, TTC17, FOXO3, TMX3, ADAMTS14, GAPT, NOL8, CASK, DIAPH2, HDAC8, SLC37A2, ITGB1, CEBPZ, ARHGAP6, ITPKB, CIITA, QSOX1, NFKBIA, ZBTB1, EIF1, LDLRAD4, TSHZ2, ANO6, UTRN, ACP3, NINJ1, ZNHIT6, ETS2, ITGA1, IARS1, MDFIC, RPL23A, MB21D2, CD96, HSD17B12, ZNF331, HS3ST3B1, KCNK6, IL15, DHX9, DNMT1, PPP1R11, MED24, MYBBP1A, COMMD10, RPL26, ARL17A, MEI1, DNM2, DAPK1, PLCL1, SPON1, APIP, FNBP4, SFXN5, LILRB4, LTV1, P4HA1, TMED3, ERGIC2, BCOR, RNASEH2B, ARHGAP18, RPS26, CCL3, GNA12, PPM1M, SEC24D, XRN2, LIMD1, CAPNS1, ENOSF1, ZNF557, SMARCA2, TCF7L2, AP4E1, HEATR1, LUC7L2, CMIP, FBXO31, FAM241A, CLINT1, CRCP, ADK, ENTR1, GRAP2, HTT, STK39, OSGEP, MAP4K3, CASP10, ATP2B1, SSH2, CHN2, EMC10, HIPK2, FNDC3A, FCGR2B, ATM, TGIF2, AQP9, MPP1, SLC8B1, CA12, KLHDC4, MCTP2, RPS23, ZFYVE28, SLC3A2, GAB2, SYNCRIP, RPL29, TDRD3, KATNIP, RLF, PDE1B, SNRPA1, DYRK2, TANGO6, SH3TC1, SLC31A1, P2RY8, CD274, GDAP2, NISCH, RPL8, EEF1B2, M6PR, FNBP1, OXA1L, PIGN, CD59, RPS21, DOCK9, ALG13, SCARB2, SNX24, REEP3, NFAT5, TNS3, NEU3, ST3GAL6, ADORA2A, IDS, OGFRL1, KCNC3, XKR6, NAA15, RHOH, SLC9A7, ACP5, FAR1, GNAS, TAPT1, STX7, LAT, PTPRC, RPGR, DHX38, CAMK1D, ABHD2, MAP2K1, RNASET2, ANKH, PTRH2, UBALD2, HNRNPDL, ZEB2, NDUFS1, RIPK2, PIKFYVE, SIRPA, CFP, MITF, TMEM181, PLCB2, MTMR10, NUFIP2, RSRC1, MAMLD1, NLRC5, C2CD5, CASP8, URB1, ATXN7L1, TRERF1, DAG1, LIMK1, ARHGEF10L, DCAF8, LARP4, SELENOK, LARS1, TSPYL2, PLA2G4C, YBX1, FAM135A, MAP3K3, SUCLA2, SAMD4B, DNAJC3, RPS15, MGAT1, DR1, TUT4, TASOR2, AGAP3, PPP3CB, RIPOR2, COG5, CCND3, RAB13, RPS8, TNFAIP6, MAN1A2, STK17B, EPHB2, HK2, TPD52L2, IER2, PTDSS1, PKN2, BIN2, MGMT, TNFAIP8, CD2, CEMIP, SNX5, TRIM27, RAB7B, XRCC5, PEAK1, RTCA, MAN1A1, MTR, ASPH, SDC2, OSBPL1A, BTN3A2, ANXA4, BTK, ULK1, CFL1, PA2G4, EPB41L3, TPST2, PHLDA1, NCKAP1L, EIF3D, YARS1, TTC7A, FAR2, CD82, TATDN2, FARS2, CPM, PKP4, SRGN, OFD1, SMCO4, LIMK2, DNAJC11, AFF3, DOP1A, MTSS1, SFMBT2, TC2N, RRAGC, CPPED1, APMAP, NEK6, PTPN18, CEBPA, GTPBP2, SMS, HNRNPLL, MPZL1, NEDD4L, ANO10, APOBR, RAD50, PPP3CC, RPL36A, SDCBP, GDAP1, SYNE2, ARAP1, GPR68, NF2, KIDINS220, DDX19A, ABCE1, TMED8, NPLOC4, PCM1, PTPN22, KIAA0319, SOX5, VSIR, TRAF3IP2, PMP22, SRA1, AKR1B1, MYCBP2, POU2F2, NARS1, UGCG, PLPP3, IRAK3, TARS1, WDR11, ACSL3, PTEN, PSMB4, RBMX, MEMO1, NGLY1, TPRA1, RPL17, EMB, TBC1D1, ALOX5, BRWD1, IL7R, MRAS, FLNB, SH3PXD2B, SPEN, SUSD1, HSPBAP1, ADGRE2, CEP85, RPS29, RNF135, TMSB10, B3GNT5, TTC3, EHD4, HIRA, FMNL2, MAP3K20, FSD1L, MAP3K4, NME2, SMG5, ARPC5, SERPINB6, ADAM8, KIAA0513, SENP6, SMG7, CSF2, IRS2, MTHFD1L, RBM39, EFTUD2, HNRNPA3, SEH1L, PALS1, DCAF15, TBC1D12, ARID1B, TRPM2, LSS, TXNRD1, IFFO1, AQR, STRN, ACADVL, PIK3R1, CUL4A, ZSWIM4, MARCHF1, SEMA4B, SLC41A2, HSP90AB1, EIPR1, MFSD1, SNX8, BACH1, TNS1, TGFB1, GLRX, NOP14, TPCN1, GCN1, CEP135, DHRS7, FOSB, EVC, MAP3K2, EEF1A1, NAP1L4, MTIF2, TFCP2, FBXL17, RELB, SHLD2, PIEZO1, CS, RPL35, SORBS3, NLRC3, ZNF407, CDKL5, SPATS2, CPNE1, MBOAT1, VCL, MMP19, ITGB2, LRP1, GAB3, TBK1, IL3RA, HLA-DRB5, ETNK1, GPR108, FRY, CTBP2, SEPTIN6, CMTM7, LILRB1, EVI2B, CLCN3, RHOQ, TYW1, OSBPL8, PABPC1, ATG4C, GABARAP, SPTLC1, GCNT2, NFKB1, CIAO2A, TP53, IFI16, KDM4C, ICAM1, TPM3, SFPQ, ST3GAL2, SEPTIN11, RALA, AAGAB, AFG2A, HERPUD2, PHF14, BCL11A, EIF4G3, MRC1, GPATCH4, SPIDR, TIAM1, BAALC, FOXN3, HSD17B4, ATP2A3, SF3B3, SIPA1L3, CCDC102B, STIM1, USP12, ANKRD44, MTMR3, GLIS3, PMM2, KIF2A, GSPT1, CBX6, WDR91, SMOX, BICD1, MCM9, GTF2I, PITPNA, AHR, DENND4C, GNL3L, FABP5, PRKCH, RFTN1, DOCK5, COL23A1, MMP14, PRPF8, GDI2, PPM1G, MBOAT7, EHD1, USF2, MYO1B, ABAT, NFE2L1, HMGB1, WSB1, MAN1C1, RAC2, IQSEC2, SESN3, ATP2B4, RYK, CXCL5, USP48, METRNL, PICALM, RAI14, BASP1, UQCC1, PLA2G4A, RC3H1, NCEH1, HEATR3, CAMTA2, OTULINL, ZBTB20, SHLD1, LPGAT1, EFR3A, WWP1, CD302, ABTB1, SCPEP1, CD74, REEP5, INPP4B, PLXDC2, FMNL3, ZNF366, RPL15, CYP1B1, TNFSF14, BTBD9, ZC3H12C, PFKFB3, SETD7, SLF2, ABI1, KLF6, ETV3, JAML, MAP2K4, MTERF4, WDR36, RBMS1, COLEC12, CTSB, TIMM23B, BMP2K, SRC, MAPRE2, PNRC1, MACF1, FRG1, LSP1, NAA25, KDM7A, RPL22, USP24, KTN1, GNA15, RPE, RCC1, GPR141, CD44, AFF1, EREG, PDE3B, EIF3M, FTH1, ST7L, FCAR, TPT1, ZNF611, MT-ND1, SKAP2, LETMD1, TCIRG1, TMEM109, CLIP4, GRB2, PLXNC1, HNRNPA1, ABCD3, CLEC5A, CTSD, PTPN6, RAB5C, TBC1D9, ABTB3, SLC25A6, BORCS5, PSMB7, ZC3H11A, STK3, PRKCD, CD48, MACROH2A1, BIRC3, RBM6, CD93, KLF9, ATG7, ARRB2, CRYBG1, STIM2, PTGR1, MROH1, DICER1, TGFBR1, PSMA7, PPP2R5C, JAKMIP2, FAM124A, TEX2, RABEP1, FER, FBRS, OPHN1, SRGAP1, CEP192, CLEC7A, DIDO1, PPRC1, ZHX2, LPAR6, RASGRF2, GCH1, RAB8B, TRIO, NIPA2, NFIC, CTSL, FCGR2A, POLR1C, SGMS2, TET2, ST3GAL1, RAB10, NUDCD3, DDX31, IFNAR2, SH3BP1, IL1A, AGK, TRIT1, TBC1D22A, LITAF, CDC42, ZNF814, TNFAIP3, ASCC1, PRKRIP1, AKAP13, SUMF2, PSMA6, RNF213, STK4, GAS2L3, ACSL5, CAPRIN1, ENG, SGPP2, IPMK, DAGLA, QRSL1, CLASRP, RGL1, CRYBG3, CRTC2, ZYG11B, EGR2, USP9X, EMILIN2, USF3, IER3, XPOT, CCL3L1, TBC1D5, PI4K2A, SLC38A1, BACH2, SNX2, TARBP1, SLC5A3, AGO1, NR3C1, PIK3AP1, HLA-DQA1, IRAK1, SLC22A15, WIPI1, MXD1, PLEKHA2, TOX, ARRB1, CCL4L2, VMP1, SLC23A2, ATRN, CASP1, KIAA0586, CBLB, CCR1, TXK, HLA-DMB, ADCY9, XXYLT1, ALPK1, P2RY11, GASK1B, RPL31, AOAH, DENND1B, AKNA, RPL7A, TMEM38B, TTC28, XYLT1, AKAP11, EIF3B, PIGX, NPC2, RASA2, TESK2, BSDC1, DTX4, OSCAR, NUP210, DECR1, COG2, FUCA1, OSBPL3, ABCC5, PSAP, CBL, DGKA, DHRS3, SH3KBP1, KCNQ1, DISC1, GALM, CTSC, PRKCQ, PLGRKT, GPAT3, PSTPIP2, IL27RA, RABGEF1, MT2A, DOK3, SORL1, CAMK2D, RNF149, FHAD1, UBE2V2, ATP5MC3, SFMBT1, DNASE1, DPYD, FGD6, ANXA5, NDC1, PTMA, LRRC25, SRRT, NAB2, HM13, RAB14, DDX18, HDAC9, ELMO1, DRAM2, TKT, EIF3L, OMA1, ATP5PB, C1S, STX4, KCNAB2, ZFP36L2, BID, WDR33, TFRC, NDUFV2, THEMIS, BHLHE41, FANCC, HMOX2, HERC1, VPS53, MARF1, ITGAM, ZZZ3, RIN3, HNRNPH1, ARPC4, RNF38, CHMP2A, TMEM170B, CAMK1, MAML2, SASH1, HIVEP2, SERPINB2, DEF6, PHF20L1, STAMBP, LARP4B, BLTP2, GIGYF2, AP1B1, PTGS2, TBC1D23, SOD2, AP2A2, EFHD2, UNC13D, CNBP, PPP1R9B, NSUN2, HVCN1, IP6K1, TENT2, YWHAG, FOXO1, SUFU, ATXN7, ID2, HEXD, AGO2, MS4A6E, PUS7, ERLIN1, HSPA4, OLR1, CTSS, PRIM2, STK38L, UBA2, RB1, DCTN2, HSPA8, PLK3, OLA1, PRRC2C, PREP, LNPEP, PGS1, LEPROTL1, SRSF7, PARP1, PSD3, LYZ, ARID3A, RGS10, LY96, PUDP, WARS1, GNB1, ZNF395, SESTD1, STRN3, GCNT1, DOCK4, GNL3, ATP6V0E1, SNX1, RHBDD2, AHCYL1, ZNF710, NOP2, OXNAD1, TUBB, MTG1, VRK2, STX1A, FNIP2, MCCC1, EIF3H, PECAM1, RNF145, NFKBIZ, CEP95, MCL1, SLC7A6, DGKH, ARHGAP22, TNKS, BAZ2B, SLC17A5, HDHD5, METTL15, MACO1, MICAL1, BANP, CXCL1, IL19, MKNK1, NRG1, MPHOSPH6, DPYSL2, NPL, CMC1, CDYL2, VWA8, ATP5MG, POLR2B, SPHK1, PTGS1, PARP9, SLC25A40, LGALS9, CEP85L, ARL15, KLF7, NUP107, PUM2, RFX2, PARP4, GOLGB1, IPCEF1, ERCC6L2, FES, PTPN9, NFRKB, HMGXB3, SETDB2, FOXK2, RNF168, YLPM1, SLC11A1, BMAL1, NCOA7, S100A6, SIK3, SEMA6B, CCL7, EEA1, CCDC170, ABCB7, CSF2RA, CYBB, STX8, CNOT6L, DNHD1, FNDC3B, SGK1, ZNF280D, MTIF3, TJP2, ARSB, DCAF1, KIF1B, MCCC2, MEGF9, KDM1A, DLGAP4, VARS1, VPS54, PLSCR1, RPSA2, EAF2, ARAP2, NDUFAF6, MRPS25, CD84, TMEM236, WIPF1, RAP1B, ERI3, PRMT3, RAP2A, FPR3, DNAJA3, PLD1, THEMIS2, ADGRE3, RUBCNL, C1orf122, FOXK1, SRD5A1, SLC60A2, GLUD1, TGFA, NFKBIB, EEIG1, GCA, KIF3B, RRP15, STAT1, AK8, MAX, DKC1, SLC22A4, TSR1, NRP1, C1orf21, CD180, SLC9A9, CSNK1G1, QKI, PDLIM7, NCLN, UTP20, PHACTR4, UBE2W, LTBP3, SYK, GLTP, RTN4, CREB1, ERC1, FKBP15, PRKX, GNA13, RASSF2, PLXNB2, SEMA4A, TACC3, MCTP1, LPCAT1, DUSP1, IL6, ARHGAP15, CD247, AZIN1, ZNF804A, PBX3, ZSWIM7, PHACTR1, SLC27A4, PXK, TREM1, ACSL1, PTPRJ, ABLIM1, BTG1, CALML4, DDX60L, BRPF1, EVL, PILRA, CCL4, GBE1, MGLL, PTAR1, CAMK4, DNMT3A, FCHSD2, GALNT6, KMT2E, TIMM44, PPBP, MAP3K8, SNX13, CENPP, NFATC3, TMX2, CKLF, USP25, RARS1, LARS2, SHKBP1, THOC3, SHB, MKNK2, FAM91A1, TMX4, FBXL20, MTDH, SUN2, NPM1, ACTN1, PARP8, GPRIN3, AMPD3, MPPE1, POLA1, EML4, MLYCD, SERBP1, IRAK2, UBE3C, CDV3, ZBTB44, CPD, COX10, PSTPIP1, ADCY7, PPP3CA, QSER1, UBR2, UBE2Z, PMFBP1, KREMEN1, TGFBR2, SLC26A11, TNFRSF1B, STUB1, EPS15L1, RAPGEF6, ITM2B, ARHGEF18, PRPF38B, BMP6, ACE, LILRB2, CELF2, DHX34, MMP9, GPX1, SAP30BP, RPL21, CD53, AKAP1, N4BP1, MTHFD2, UBTD2, SKAP1, CSNK2A1, ST6GAL1, CD101, NEMF, COPA, PKIG, CNOT1, ATAD2B, FAM53B, ABCG1, FSIP1, SETD3, PTPN4, BAIAP2, RBM8A, GAS6, MLXIP, ZNF195, PCYT1A, STAC, ATP5MC2, EIF4A1, SSBP3, ERCC5, D2HGDH, CD55, CCL2, GGA2, TAF13, SARNP, RNF24, CXCL2, PLCL2, SNX9, PRKCA, TNRC6A, GRAMD1A, UBA1, BBX, PARP12, LPXN, TNIP1, TEC, EIF2B3, PLEKHA1, COTL1, CYSTM1, CYFIP2, ST8SIA4, SORT1, SMYD3, SCP2, AK4, TMEM63A, SLC24A3, SRSF6, UBA52, OSBPL11, KCNN4, NDRG1, PTGFRN, TES, CREM, AGTRAP, RALY, FGD4, VAMP8, TTC13, TMEM243, PRKCB, HIVEP3, TYROBP, P2RX4, AGPAT5, INHBA, C3, MTHFS, ZNF124, BTG2, PPARD, NLRP1, DUSP4, COMT, TRAF3IP3, CSNK2B, PNKD, PPFIBP2, UBTF, MFHAS1, TTLL3, FERMT3, MAP3K5, ERICH1, PPP1R18, PIK3R6, RHOT1, SLC9A8, PUM3, SH3BP5, PAPSS2, PAK2, SAMSN1, STK24, RB1CC1, PCSK7, DENND4A, ARFGAP3, GART, PDSS2, DOCK10, SIRPB1, LARP1, LDLRAD3, VAC14, SLC4A8, TIMP1, STK40, ITPR1, BCAP31, NCAM1, ATP6AP2, CIZ1, CLEC2B, VHL, B4GALT1, PIK3R5, PELI1, AATF, DIP2A, NAT10, CHD1L, TRMT13, CMSS1, RAPGEF2, LGALS3, PRAM1, STEAP1B, AFDN, DZIP1L, NOL9, IL2RA, PRCP, REV1, CDC42EP3, ANAPC7, NOL4L, PID1, MGA, EPHA4, OSGIN2, SLC25A37, EXOC4, DPEP2, SLC2A6, IVNS1ABP, FGL2, TTF2, WDR82, CLEC16A, GTF2F2, CSGALNACT2, KCTD12, TMEM106A, ASCC3, HADHA, TCEA1, ENO1, RAD23B, FHIT, PLBD1, CYTH1, RSL1D1, KDM6B, EXOC6, STAT4, COXFA4L3, RPL19, ZRANB2, SURF6, SOCS6, CSF3R, ADAP2, PPARGC1B, RNF217, RPL12, RPS6, CMTM1, MPHOSPH10, NDUFA9, TTLL11, SH3BGRL3, KLF12, HLA-DQB1, ARGLU1, ANK3, CLPB, MARS1, ARID5B, PARVB, ANTXR2, QTRT2, TBXAS1, ARID1A, ARHGDIB, FTO, EEFSEC, LAMP2, GSN, PPP1R15A, CRIM1, SLC43A3, ATP5F1A, SCAF11, PTPN12, SLC7A7, EGR1, CASS4, SMC1A, ATP10A, ABCC3, NHSL2, HLA-DPB1, TPK1, CUX1, HSPB1, TASOR, THADA, ELOVL7, SERP1, CTNND1, CCL24, POLD1, SLFN11, RAB31, MED23, PDE4A, TAF3, TTC39C, SNTB1, RTEL1, CYRIA, RBM26, NSD1, SCFD2, USPL1, CD9, TRAP1, ITFG1, MDN1, SKIC3, CARD11, CPSF6, FARSB, PIP4K2A, DIP2B, GOLGA2, DNER, WDR7, GTPBP4, COX6C, SLC45A4, ITGB8, AGRN, NT5DC2, FAM177B, CUL2, TNRC18, PPP1R12B, HLA-F, TNFAIP2, JUNB, SLC39A11, MAD1L1, UBE2E2, ZRSR2, RAP1A, FCN1, MAGI2, EEF2K, USP10, RERE, PRRC2B, MRPL20, MTMR14, PPAN, SEPTIN10, NOP58, CCT8, KLHL20, LRRK1, GCLM, NUMA1, ATP2A2, CCT4, TIMP2, NFYC, TNRC6B, C9orf72, TREX2, UBE2G2, SLC71A2, MIA3, CAPZB, AGAP6, TCF12, ARRDC4, RASAL1, RPS3, RREB1, NOLC1, CD99, DGKD, ST18, ELOVL5, NACA, NKTR, EPAS1, RAP1GDS1, FAM78A, CDK14, ESR1, C1orf162, GATB, NCOR2, RPL14, SCO1, SUMF1, ARHGAP9, SLC7A1, FAM117A, ZNF224, FBP1, FOS, RPLP2, GOLIM4, CYB561A3, GLIPR1, AHNAK, MLEC, KAT6A, FBXW5, ACO1, EIF4G1, ZNF736, ATG2A, CEACAM21, SH2B3, RPS6KA2, TMEM50A, GRINA, MYO19, NCOA5, ADD3, CNN2, MAP3K14, ITGB7, VASH1, SSH1, KLF3, LSG1, THBD, SERTAD2, ATP6V1A, PLAUR, ZMIZ2, XCR1, DOCK8, LEPR, CHD6, CD83, EIF3J, CXorf38, BCAR3, RPL11, STAB1, PAG1, SETD1A, POM121, TTC27, DGKZ, ZNF117, RPL5, TNFRSF14, DOCK11, PDK4, ZBTB11, TM4SF19, PIM2, FKBP5, DOCK3, AKR1A1, IKZF1, FMN1, CD52, ATP2C1, EDF1, AOPEP, PTGES3, CBX3, WDR43, NLN, MAP3K1, LRRC8D, ELP3, CCNY, MT-CO1, BCAT1, ADA, C5AR1, IDH2, IKBKB, TRIP10, ANKMY1, SART1, PTAFR, CSPP1, SLC25A5, POLG2, LYN, CLEC4E, MSANTD3, LST1, RORA, DUSP5, TLR4, FUT8, CASP4, PDCD11, INTS6, BTF3, FTL, GPR137B, PLD3, ACOT11, ZC3H12B, CAMKMT, SLA, SRSF1, SERPINB9, ITK, NAIP, UGGT2, IDH1, SP140L, HIPK1, PRKAG2, WDR75, MNAT1, IL18BP, SERINC5, SMAP2, GRAMD4, RPL4, TMEM117, ETS1, BAG6, LRPAP1, NAA50, EIF5B, INPP4A, DHX15, ATR, ERN1, PACS1, AUH, IGSF6, UPP1, RGS12, RPS6KA5, PPIP5K2, LMNB1, HBP1, IRGQ, RER1, SPG21, JMJD1C, SLC44A1, TXN, GCLC, HNRNPAB, SH3PXD2A, SRPK2, SLC16A10, FCER1G, AKAP10, RFX8, SIMC1, RABGAP1L, RELCH, CHST15, ZNF649, PPIF, MT-CYB, MYO1G, ABCA1, G0S2, QTMAN, FKBP1A, GNAQ, RPL7, RSU1, SEL1L3, KLHL8, UST, HLX, LIPA, SLC12A9, STK26, TMEM87B, MAF, HIVEP1, GFPT1, CBR4, PAK1, NR3C2, SCARF1, IDE, KMT2C, CXCL16, FBXL5, IRF2BP2, IPO7, H1-10, LRP8, ALDH1A2, PFKL, CSRNP1, PTCD3, CDC16, SLC8A1, ADAMDEC1, EIF3F, OXSR1, MED13, MCM3AP, DMXL2, LRCH4, NSUN4, BZW2, GTF2H1, TANK, RNF144B, PDE4DIP, SASH3, FASTKD1, TMEM245, KIAA0930, RPS16, TRIM44, GMDS, KANSL2, CHURC1, DEPDC5, ELL, HLA-DRA, PIK3CD, CXCL3, URI1, SAT1, LYRM4, ITGA5, RFFL, ADM, STARD13, TM9SF4, TIPARP, GAPDH, CCL5, SKI, CHST11, CORO1C, RPL18A, AIMP1, RFX7, CNTLN, SMARCC1, RNF125, EP400, CSTF3, IPO8, YTHDF2, CAB39, CCDC88A, MYO1E, BZW1, GPCPD1, MAT2A, IREB2, MYADM, ZFP36L1, NUDT4, SRBD1, ATP6V1H, VPS13C, ERCC1, MTF1, FAM219A, SLC38A2, KANSL1L, LTN1, CSNK1E, FUBP1, RPS10, VSIG4, SPN, DCAF7, WNT5A, LGALS1, NAMPT, SAMTOR, AAK1, FAM20C, RUNX1, TMEM131L, COA1, RCL1, CD300E, IFT88, IRF9, TFPI2, AGPAT4, SDAD1, CSF1R, PARVG, CSF1, UTP18, FYB1, DDX54, TNIK, PAPLN, IL1B, RAI1, DOK2, TPST1, ARHGAP24, MBTD1, ERGIC1, TXNIP, WDR4, ZNF577, DDIT4, STX18, STXBP5, ANXA2, B3GALNT2, MICALL1, SGK3, MIS18BP1, ARPC2, NRIP3, FRMD4B, SEC62, CKAP4, UCP2, THOC1, TATDN1, FCGR2C, ASAP1, TOMM40, ITGA4, PLIN2, ATF7IP, ARID3B, SIN3B, CD36, NOM1, PCED1B, MSC, CXCL8, SLC36A1, AGPAT3, CHMP4B, PDE4B, SLC4A2, P2RX1, TMCO4, PDE4D, NUP85, PTPN1, FMNL1, MGAT4A, LRPPRC, ANAPC5, UHRF2, CD163, ADAMTSL4, DENND5A, DUS2, PAPOLA, PARL, SLC30A4, UPF1, HLA-DPA1, YWHAH, LAMP1, SLC25A19, CPSF7, ZNF266, GANC, ARFGEF2, ZNF586, LAS1L, TBL1X, CDR2, DTX2, TLR2, SLC2A13, DTNA, ZC3HAV1, KYNU, DDI2, TOM1, SOS2, PUM1, ITGB3, PUS1, SLC7A11, FLRT2, TRIM14, ACOT9, FGGY, RPF2, ITPK1, NAV1, UBR4, NDST2, ORAI2, PLEKHM3, ZBTB17, TSC22D3, ME1, CLNS1A, GK, DDX21, S100A11, FLI1, PIAS2, SFT2D2, NUCLEOLIN, H1-4, AKR1C1, SAMHD1, SF3A3, ARL6IP4, FOSL2, CHKA, PLEKHA7, OPTN, ZNF721, ELF1, CYP51A1, ME2, HNRNPR, KLHL6, PRKDC, ZNF292, ELP2, SLC43A2, CNDP2, LCP2, CYTIP, CCDC66, RESF1, ZNF506, SLC25A33, CALM2, RYBP, SP110, SPACA6, CYB5R3, ZNF121, USP37, PHF1, METTL9, CPT1A, ZC3H12A, MOB3B, UBASH3B, RUSC2, IL1RN, PLCG2, CDKAL1, CORO2A, NLRP3, APBB1IP, PLCB1, ZNF875, TRIM38, G6PD, DTWD1, ZNF207, USP36, ABR, CHD8, SUCLG2, HNMT, GPX4, PTK2B, AEBP2, TMCC3, MAFG, MEF2A, NUDT3, CCR7, ZNF235, TTC39B, RPSA, MTAP, CERS6, STK10, IL24, DRAM1, ARHGAP10, NBPF14, SIL1, SAMD8, LRMDA, TMF1, DENND3, RPS13, RCC2, HIF1A, TFAM, KMT2D, ECHDC2, SNX30, REST, DTD1, HCK, MAML3, GABARAPL2, PDXK, CAT, AIF1, ATP6V0A1, S100A4, HGS, TAF1D, GRK3, NUMB, NOD1, LACC1, ACP2, ACAP2, RAPGEF1, NOP56, EXOSC7, NUCKS1, HLA-DRB1, ARF1, MNDA, SYMPK, EBF1, ATF7IP2, TIGAR, RPTOR, TCF7, RPL28, TBC1D14, RPL6, METAP1, RPS6KA1, TMEM192, HMGA1, RPS19, RASGRP2, ALDH3A2, IVD, RBM28, RPS18, PREX1, RMND1, MAST2, ZNF761, RPL32, NHSL1, RPL27, PARP14, SNAPC3, RSBN1L, NFAM1, RCBTB2, FHIP2A, ARHGAP17, ECHDC1, PIM1, THEM4, SLC49A4, IL4I1, FAM110A, HS3ST1, SPOCK2, FLNA, RPS24, BNIP3L, DTNB, TUBGCP3, DHX36, SPIRE1, KDM2B, RPLP0, SH3BGRL, PLAGL2, PRAG1, SNRPA, CTR9, FBXW8, EAF1, PPT1, UBE2H, PLEK, NSMAF, CSTB, MLLT10, H3-3B, SLAMF7, CARS2, CLYBL, LRRK2, NFKB2, DDX10, RAP2B, TTC7B, VEGFA, ABHD12, MGAT5, MAPKAPK2, CAMSAP2, SLC25A25, TRPS1, SERF2, RPL13, NBN, ITFG2, NONO, LRIG2, MRTFB, TAF1B, TMC6, LRP10, TMEM43, ANPEP, GNB4, HEXB, HBEGF, LHFPL2, WWC3, RNASE1, VCP, ILF3, PEDS1, LRRC8C, RIC1, CD46, ERO1B, IL1RAP, GPNMB, ZNF800, KIFC3, CCNL2, SLC16A7, FAF1, TNIP3, ACTG1, ESCO1, SLCO2B1, CALR, RHBDF2, PABPC4, STX11, MNMIP1, CHD7, ZNF451, JAK2, SMIM3, INSIG1, LTA4H, MRPS6, GSTO1, VIM, ITGAE, SSBP4, CMKLR1, CFDP1, MBNL1, CHD9, RPS17, ZNF518A, NDUFAF2, ZDHHC7, PLXNA2, GALNS, CD6, SRFBP1, ARHGAP4, DHX37, PCBD2, DDHD1, ARSG, THBS1, NUP93, MAN2A2, WDR19, IQCB1, CHD3, GDI1, IFNGR1, CPEB4, UBC, NSUN6, IL1R1, RNF13, TGFBI, NBPF8, PPP3R1, ZYX, RPS14, ZFX, BHLHE40, SERPINA1, STARD7, NDUFS2, SUB1, DOP1B, GSAP, GSDME, MAP2K3, RNF19B, WTAP, RPL18, MRPS35, ALCAM, CD86, EXOC3, RASAL2, SACS, IMMP2L, DDX27, ARHGAP25, HPSE, EIF3A, ELL2, ACTB, GSTK1, ARB2A, RBM4, SESN2, RUNX3, RPS2, CMTM8, LEF1, ESYT2, SCML4, CCDC88C, PIGL, ACACA, FAM120A, HDAC4, HLA-C, GALNT2, DDX42, ANAPC1, RPL37A, GALNT1, CALU, ADAP1, FLVCR2, SIPA1L1, IQGAP2, PPP4C, ANP32A, ZNF398, GLUL, DCPH1, RTL5, ZNF106, INPP5D, RASGRP3, POLR1A, LAIR1, CD14, ADGRE5, SET, XPO7, ST3GAL5, DGLUCY

Column: mmc14.xlsx-TNF-Gene
Genes (720): GBE1, SPRED1, CXCL2, VPS29, AMZ1, APOBR, SGPP2, LRP1, ENOX2, TSC2, HECA, ALCAM, ITK, TRAF1, EPN1, SWAP70, FGR, CCL3, LILRB1, TNIP3, CCL4, SHTN1, AKT3, SASH1, ZBTB40, DUSP6, NANS, RFFL, ITGAX, ZFP36L1, KLF6, EVC, CROCC, RARA, CSF2RB, IL3RA, PNPLA6, HSP90AB1, ZC3H12B, DDX39B, PBX2, ATP2B4, QKI, SETD1B, RASGRP1, SLC3A2, IKBKE, UBB, IL2RA, MT-ND4, EMP3, PLIN2, FOXN3, SKI, PIK3CD, CCDC57, MGST1, SERPINB2, ZSWIM4, CLIP2, CCDC88C, ADAP1, RPL15, INSR, ESYT2, PDE4D, TMEM63A, RIPK2, SGTA, TCF7L2, FAM133B, CTSD, INPPL1, TMEM245, LFNG, XRRA1, TIMP1, GRAP2, BCOR, MRPS28, RNF38, MYO1G, CEMIP, CCR7, HNRNPK, EHD1, ADAP2, ABCC4, ZBTB25, GRINA, RHBDD2, WWOX, CD96, DDX60L, FBRSL1, SH3BP1, ADAM8, GLIS3, SPEN, LRBA, RIN2, FBRS, TUBB, POLDIP3, EBF1, YWHAZ, HDAC4, HSP90B1, CSF1, MT-ND4L, GK, DDX21, SH3RF3, UBE2M, PRKAG2, CMTM3, ARHGAP15, ANXA6, RNF144B, TRAF3IP2, ZC3H12D, ZC3H15, ARHGEF18, TYROBP, CDC25B, SERINC1, DDB2, CRK, AQP9, REST, STXBP2, LRRFIP1, CDC42SE2, RASSF5, SNX30, STXBP5, SIN3A, SNX29, CCDC186, RNASET2, ZBTB7A, TSC22D3, DNM2, SERF2, DEK, INPP4B, SH3BP2, MAU2, RAB31, SRRM1, ZNF292, RALB, PPP2R5E, SSR1, PRKN, FOSL2, CXCL8, H3-3A, PELI1, TERF2IP, UBL5, PLEC, TAF7, TRERF1, PCED1B, KIAA0513, CANX, S100A9, CSDE1, OSBPL8, PRMT2, PARP8, EIF4A1, BICRA, SYF2, ITPKB, GUK1, SRCAP, ICAM1, CKAP4, NLRC3, DNAJC3, RREB1, RRAGC, MS4A6E, SLC11A1, RNF115, PPIA, ANKH, SMAD3, CTSB, TNPO2, GOLIM4, UNC13D, B2M, SMARCC1, VMP1, HSPA5, MYO15B, CARD11, TTLL4, SF1, MEF2A, LRCH4, PPBP, PNN, MAP3K11, TC2N, SNRNP200, SLK, ATXN7L3, MET, NPC2, ZMIZ1, TMA7, SUPT16H, DNAJC2, ACTN1, ADCY7, PASK, RPL7L1, NFKBIA, NLRP12, SMS, PARP10, ITGB8, PCNX4, CCND3, CHD9, RNF44, ARID5A, TRAPPC9, TACC1, PRPF8, AMD1, COL23A1, VIM, GHITM, NAMPT, ARPC3, MTOR, JAZF1, CIITA, SRGN, SH3BGRL3, GPX4, FAR1, JAK3, TAPBP, NAV1, SH3PXD2A, ITGA4, ARHGEF3, CCT5, SEC62, TAOK3, FRY, RNF213, ATP10A, BHLHE40, BCL9L, TMEM87A, LACC1, CYP1B1, ARHGEF2, CCL3L1, FCN1, CSGALNACT2, SRC, PCNX2, FTL, POLD1, MIDN, OSCAR, MAP3K8, CD247, SMYD3, PTMA, PTPN6, JUNB, LDLRAD4, DENND2D, PCNX1, MRTFB, EVL, MED12, BICDL1, DCUN1D3, ARHGAP45, PITPNA, PTGR1, MLLT6, EREG, ARHGAP24, ZMIZ2, MAP3K20, ARID1A, TESK2, SPI1, NLRC5, PSTPIP1, LYN, FOSB, LENG8, MEF2B, CHD1, GNA15, TMEM167A, SLC5A3, PRDX1, ADAMTSL4, PPP1R9B, PSMA7, IFI30, HCFC1, MEF2D, FAM117A, CCL2, ETS1, PHF20L1, CNOT6L, HSP90AA1, PPP2R5C, PAFAH1B2, STIM1, TPR, ANK3, NIBAN2, CYP20A1, PIK3IP1, PPP1R11, TTC39B, TMEM106A, SEPTIN6, SERINC5, TMBIM6, LASP1, CDK16, PAPLN, EEIG1, MPEG1, BZW1, PFN1, AGTRAP, KMT2D, S100A11, RTN1, APBA2, CD14, CRELD2, EIF1AX, CPM, PLCG1, NOTCH1, SRP72, TMEM258, MAPK1, POLR2J3, MCTP2, AKR1C1, NEK6, CBX3, THBD, RPS27A, PITPNB, CALM2, RNF123, ARAP1, PRKCQ, UQCRB, UNKL, HCK, POU2F2, ACTG1, GAPDH, BOD1L1, SEC63, SUPT5H, CCDC7, DOCK9, PPM1L, TUBA1B, ARAP3, VCAN, ATP8B4, GABARAP, RASA3, IER3, SHKBP1, NCK2, TFPI2, TMEM138, ADA, KDM6B, VHL, TMF1, NRDC, TRMT2B, UBA1, AP1G2, SPCS3, LEPROTL1, ZFC3H1, SEMA4D, CIC, ZNF586, BTN3A3, ADAM19, MMP9, GFOD1, NBEAL2, ADM, FLNA, SLC38A1, BACH1, PLXNA3, CYLD, SDC2, RBPJ, CXCL3, NCOR2, FOS, DENND3, ZNF385A, KMT2B, COXFA4L3, NFATC2, CD6, CTSL, PGGHG, BTBD19, SPOCK2, RNF216, ASPH, ACP5, TNK2, ATXN2L, LILRB4, KTN1, ITGB2, GIGYF2, SOX5, SLC25A37, PDE3B, GRN, TRAPPC12, IFT88, S100A6, TENT4A, VDAC1, CTSS, BCR, MMP14, CXCL1, DEAF1, ANXA5, SBF1, DVL3, NADK, MAPK8IP3, IMMP2L, ST6GAL1, OGFRL1, PDIA3, EVI2A, LGALS1, ABLIM1, MED24, CALM1, PTGS2, KLHL2, ATP2A3, LILRB2, SPHK1, ARK2N, CXCL5, CCDC88A, PAPSS2, ZC3H4, MCMBP, IL1B, PSMD7, ATM, CCR1, RPL36AL, CYFIP2, IL4R, PIP5K1C, AMZ2, ITGA1, FAM177B, PSAP, CCNI, VAMP4, GLUL, STAB1, CAMTA2, BBX, CHMP2A, SYNE2, PPP3CB, SETD3, BASP1, PCNX3, INPP4A, RORA, DTNA, EIF1, BMAL1, CSGALNACT1, TMEM259, SLC9A1, PITPNC1, SF3B2, FCER1G, CLIC1, THEMIS, TRIP11, LTB, EDEM2, MRPS6, GOLGB1, BCL11B, GOLGA4, RAB11FIP3, TYMP, RCC2, SLC1A3, HNRNPH3, ASAH1, ELL2, CSF2, LYZ, TNRC6B, NCAPD2, APOL3, ZFP91, MAFG, LAPTM5, TYK2, SOD2, TBC1D17, SERPINB9, PRRC2C, SNX9, CHST11, KLHL6, IL6, SCFD1, RFX8, TAX1BP1, LMNA, ENO1, ACTR2, CLEC16A, IKZF1, NXF1, KRCC1, IQSEC1, UBC, TSC22D4, RAB13, TMSB10, CDC14A, CEBPB, BIRC3, G0S2, PBX4, FOXO3, ASCC2, KIF21B, PIK3CA, GCLC, RRBP1, TNFRSF1B, MAFB, KAT5, MAN1C1, CSF1R, DGKA, RB1, RILPL2, SLC16A10, SBNO2, KMT2E, SKP1, IER5, DNER, SLC35E2B, NEDD4L, SCML4, HMGN2, IKZF3, SORL1, LAP3, NUP210, TXNDC15, ETF1, KSR1, MBD6, ZFYVE28, RHOH, EPB41, GINM1, MT2A, IL1A, PPP1R10, IL1RAP, EHMT1, BMP6, HMG20B, ATP6V1F, MARCKS, S100A8, BACH2, CELF2, WTAP, SAMSN1, PRKD2, ZAP70, P2RY8, OSGIN2, LEF1, FUCA1, SFI1, IGSF6, ARL8B, RUNX2, PSD3, STK17B, PIEZO1, SEPTIN7, LCP2, HYCC1, RASGEF1B, SAT1, CAMK4, FOXP1, TNFRSF25, HMGB1, ABCA7, GNPTG, SSR3, C6orf62, SPDYA, IRF2, ARGLU1, RAD23A, RER1, GALNT6, DIDO1, PLD1, TPM4, PPP1R16B, GFPT1, TCIRG1, CAMTA1, TMEM131L, GAK, AKNA, TCF7, LTBP3, TUBB4B, TSPAN14, EIF5B, CEP170, NFATC1, PPARD, PRKCH, PRRC2B, ADGRE3, HSPA8, FMNL1, BCL3, GABARAPL2, HGS, LCK, ATP2B1, EDF1, PACS1, FYN, ARID3A, TSHZ2, TNFAIP6, PEDS1, OSBPL1A, NUDCD3, RAPGEF6, PPARG, LAIR1, NPIPB4, THBS1, H3-3B, BTG2, MATR3, KLF12, MSI2, GAS7, PLA2G4C, CHD6, MGAT4A, RPS15, FAAH2, CCL4L2, MED16, AGAP3, TM4SF19, CREBBP, TESPA1, ZC3H13, CALR, FHIT, CCL7, VRK2, RIN3, IL24, FTH1, NELL2, FOXO1, DOT1L

Column: mmc15.xlsx-Sheet1-TF
Genes (770): NR4A3, ELK4, E2F7, KLF2, TSHZ3, CDX2, FOSB, FOXH1, GTF3A, BCL11B, AIRE, MECOM, MAML1, ZFPM2, KLF5, TFAP2B, ZFP64, EBF1, FOXA1, SMAD2, SIN3A, INSM1, ZNF202, IRF5, RFXAP, CTCFL, TGFB1I1, DLX2, HOXA9, HCFC1, NKX2-2, HESX1, HMGA2, EBF3, DBP, TBPL2, NFIL3, STAT5A, FLI1, FOXO4, ATOH1, MSX2, SRY, ZNF395, NFKB1, RXRB, SOX2, VENTX, NFYB, HEY2, NR0B2, MAFB, POU1F1, KLF7, SP3, KLF11, SOX4, NFKBIZ, MEF2B, CRX, TBX21, DNMT3A, HDAC9, FOSL2, HTATIP2, FGF2, HOXD8, HOXB2, CIITA, FOXF1, HIF3A, NFIB, MYF6, TBX10, ZNF423, SREBF2, HOXB4, ZNF217, SOX18, ZNF699, TFAP2A, NKX6-2, RREB1, RFX5, PAX9, SALL2, ZNF331, TBP, AHR, MTA1, E2F4, NR2E3, NR2C1, E2F3, IRF1, HOXD4, ZIC1, SALL1, ARID3B, NFE2L3, MECP2, PAX2, GFI1, PHF20, MYOG, SMAD1, SNAI1, SP4, HIVEP3, BHLHA15, GTF2IRD1, E2F5, ARID3A, VSX2, TFAP4, ZNF236, TBX5, BCLAF1, CREB3, UBTF, AIP, HIVEP2, TBX15, NFATC1, FOXJ1, KAT6A, MYOCD, TBX20, KAT5, ATF5, ATF7, DAXX, PML, FOXP3, ZBTB7B, TBPL1, HOXB3, RFX1, THRA, NFE2, LYL1, ZXDC, FOXP1, PPARGC1A, RBPJ, KLF1, SMAD9, NR1I2, MLX, EGR1, NEUROG2, CTCF, ETV2, ZFX, TCF7L2, PURA, SPDEF, NR1I3, ZBTB16, IRF9, MBD2, IKZF1, MEF2D, PLAGL2, TTF1, NSD2, CEBPD, STAT6, HOXC6, MITF, TCF3, MBD1, THAP11, KAT2B, PBRM1, MYT1, RORA, ELF3, VSX1, HMGB2, NFATC3, TEAD2, DNMT1, SF1, SMAD5, ESRRB, NKRF, LHX4, ARID5B, GATA3, DEAF1, NFIX, CREB1, FEZF2, MEOX1, PAX4, VHL, GATA2, IKZF4, NR6A1, TFDP1, ZNF143, ETV7, MZF1, KLF10, YBX1, NKX2-5, FEV, FOXA2, E2F2, SMAD3, E2F6, TFAP2C, ZKSCAN7, NR2C2, NEUROD2, NR1D2, HOXD1, PPARGC1B, ZEB2, TBXT, KLF6, ZGPAT, DLX1, ZNF335, KDM2A, EGR2, KLF9, NFAT5, GATA4, NCOA3, IRX4, ZNF263, BARX1, SMAD7, DLX4, ETS2, PPARG, ARX, JUN, OTX2, FOXA3, PAWR, NFYA, LITAF, TWIST2, JDP2, HHEX, EN1, NR2F1, CEBPA, NEUROG3, MTA2, TEAD4, NKX6-1, AHRR, MLXIPL, APEX1, HNF4A, GFI1B, KLF15, ZBTB4, HSF4, BMAL1, MSC, SKIL, SPIC, ESR1, TRERF1, PBX1, RUNX3, ERG, ETV3, HOXB13, ASXL1, MAFK, POU4F2, MEF2A, NR1D1, FOXD3, IKZF2, OLIG1, ZBTB7A, NUPR1, NOTO, TCF21, PITX1, SHOX2, FIGLA, FOXM1, ASCL2, SATB1, HBP1, RELB, RXRA, NR2F6, SALL3, NFE2L1, POU2F1, RFX3, PHOX2B, TOX3, ESR2, GCM1, CHD4, MEF2C, GATA6, SOX3, KAT7, EGR3, ETS1, ZMYND8, DMTF1, JUND, ZNF362, IRF3, OVOL1, TLX2, FOXN1, ERF, NR0B1, HOXB9, PPARD, SOX10, ZFP42, TCF15, DLX3, UTF1, NFATC2, BMAL2, HDAC1, ZBTB38, PHF5A, MEIS1, ATF1, FOXO3, SON, ZNF24, EMX2, ID4, AR, TBX18, NFIA, NR1H2, BCOR, TRIM28, NR2E1, KLF4, HOXA11, HOXB5, ONECUT1, HINFP, SP1, ENO1, ZNF410, KDM5A, PAX6, TFEB, DLX5, GLI2, TCF4, PTF1A, GRHL3, BATF, NKX3-2, LEF1, NONO, IRF2, CREBBP, RARB, CREBZF, RLF, HES6, SMARCA1, SPI1, HOXA13, GATA1, LMX1B, MAFG, CXXC1, GLI1, EGR4, ZNF384, FOS, DOT1L, LMO2, PRDM4, ID2, RXRG, GLI3, IRF4, ZNF300, ZNF436, HOXA1, ZBED1, TBX2, POU2AF1, PREB, CREM, POU3F1, ZNF350, KDM5C, TP63, ETV4, TBX3, GATA5, TLX3, BCL3, RELA, ID1, CTNNB1, FOXP2, RARG, BCL6, SMARCC1, CREB5, LRRFIP1, ZBTB14, SIX1, RUNX2, LHX1, ISL1, ZNF148, NHLH1, POU3F2, PATZ1, MYC, NR1H4, HSF1, STAT3, HDGF, MYB, HOXD3, JARID2, PDX1, EZH2, BRCA1, TCF7L1, CREB3L1, E4F1, PRDM1, MAZ, ZFHX3, IKZF3, NR3C1, ZNF219, PITX2, PRDM2, NR5A1, GBX2, FOXN4, LMO4, ZFPM1, DDIT3, TSC22D1, ATF4, MXI1, HOXA4, FOXO6, NFATC4, HNF4G, CTBP2, CUX1, MYOD1, PLAGL1, BHLHE40, NCOA2, TAF1, SOX17, ZBTB18, ATF2, TFAP2D, KMT2A, FOXG1, HOXC13, NPAS2, NFIC, NCOA1, HR, ELK3, CEBPG, PARK7, HNF1B, BCL11A, HDAC7, CTBP1, FHL2, HSF2, TWIST1, FOXC1, TFDP3, USF2, EOMES, CAMTA1, FOXC2, HOXA7, NACC1, FOSL1, ELF1, GRHL2, ZEB1, HIF1A, NOTCH1, ETV6, RORB, PITX3, JUNB, FOXI1, SMARCA4, ATRX, STAT1, WWTR1, PEG3, PIAS1, ZNF804A, STAT4, AEBP1, NEUROD6, TP73, CEBPZ, MYRF, SOX7, ZNF91, MAFA, BRD4, WT1, LHX3, HIPK2, LMX1A, MAF, LHX8, OLIG2, TBX6, HIVEP1, GTF2I, ZBTB32, NRF1, SOX9, NFE2L2, SP6, MTF1, NANOG, TBX1, USF1, SIX3, KCNIP3, TCF20, NPM1, FEZF1, XBP1, RFXANK, POU2F3, NR3C2, NCOA6, ETV5, ARID1B, TCF12, NEUROD1, RARA, ESRRG, STOX1, ELF5, ZNF160, DMAP1, PAX3, SCX, PROP1, NFKBIB, SSRP1, POU5F1, MYBL2, KDM5D, ESRRA, SMARCB1, HAND1, ARID4A, MNX1, ARID1A, CEBPB, YBX3, HES5, TFAM, SNAI2, ZHX2, PKNOX1, ZBTB17, DNMT3B, HOXD10, CEBPE, YY1, RUNX1, MLXIP, NFKB2, SETBP1, SMAD4, MIXL1, MXD1, EP300, SUPT20H, SMAD6, NKX6-3, NKX3-1, NCOR2, NRG1, NR5A2, TBR1, MAX, NHLH2, ZNF354C, TAL1, SIM2, MYCN, NR1H3, ABL1, SFPQ, POU4F3, EHF, RFX4, E2F1, HOPX, MEOX2, MSX1, BHLHE41, HEYL, FOXD1, NAB2, FOXF2, TGIF1, FOXQ1, REST, NFYC, PAX8, SALL4, MKX, ARID4B, SATB2, KLF3, IRF8, BACH1, BACH2, ID3, TP53, SOX11, NCOR1, HOXB7, EPAS1, THRB, VEZF1, NR2F2, PIN1, DMRT1, HEY1, TEAD1, TFDP2, HOXA10, HDAC3, HES1, ELF4, TEF, PRDM16, TFCP2, SPIB, ASCL1, KMT2B, TET1, NR4A1, NPAS4, EWSR1, GLIS3, PBX2, ATF3, HNF1A, HLF, ZGLP1, ATOH7, SP2, HAND2, HDAC4, BARX2, BTG2, HOXA5, RORC, HOXC8, HOXB6, FOXE1, NR4A2, SRF, TFE3, NEUROG1, MTA3, LHX2, SOX6, KDM5B, ING4, RFX2, HOXB1, PAX7, NKX2-1, ZBTB33, FOXL2, TLX1, MNT, KLF13, POU2F2, REL, RB1, PPARA, STAT2, YAP1, TRPS1, KLF17, POU3F4, KAT6B, HOXA2, NRL, MYF5, HIC1, ZNF76, ZIC2, HDAC5, ATF6, PHOX2A, FOXO1, ELF2, PRRX1, IRX1, SRSF2, SIRT1, SIX4, PROX1, POU4F1, NFX1, GSC, HLX, STAT5B, MYBL1, VDR, SMARCA5, ZNF382, KLF12, CDX1, ELK1, CREB3L3, PGR, IRF7, RCOR2, IRF2BPL, MTF2, CLOCK, PLAG1, SREBF1, TADA2A, ETV1, MESP2, PAX1, KLF8, HMGA1, TCF7, SP7, ARNT, PAX5, MEIS2, DACH1, GABPA, IRF6, PA2G4, HOXD13, TOX, SOX5, MED1
